Paper: PMC6694180
Source: Rummagene, which extracts columns of genes from supplementary tables. Genes are given as human symbols even where the study used another organism, and not in the table's order.

Column: DataSheet_3.xlsx-Thr-D_vs_Thr-S-Supplemental_Table_3A
Caption: and the genes closest to these regions were designated as putative selected genes ( **Data sheet 3**)  The results of XP-EHH analysis (XLSX 483 kb)  Click here for additional data file
Genes (677): A2M, A2ML1, AASS, ABCA12, ABCC4, ABCG1, ABCG4, ABCG5, ABCG8, ABHD6, ABI3, ABLIM3, ACAD11, ACAP3, ACOD1, ACOT12, ACSBG2, ADA, ADAD1, ADAMTS15, ADAMTSL1, ADAMTSL2, ADGRV1, ADM, ADORA3, ADRA1B, ADSS2, ADTRP, AFP, AGPAT2, AGT, AHSG, AIF1L, AK5, AKAP6, ALAS1, ALDH1L2, ALG12, ALK, ALKBH4, AMDHD1, AMPH, ANGPTL4, ANKRD22, ANKRD6, ANKRD9, ANKS6, ANXA2, AOX1, APBB3, APOD, AQP3, ARFRP1, ARHGAP19, ARHGAP20, ARHGAP28, ARHGEF10, ARL6, ARMC12, ART5, ARVCF, ASAH2, ASB11, ASB12, ASCL4, ASIC1, ASS1, ATIC, ATP13A2, ATP2C2, ATP6V0A4, ATP8A2, ATPSCKMT, AURKA, AVPR1A, BACE1, BCAS1, BCKDHB, BCL11B, BCL2L15, BEAN1, BET1, BHLHE40, BHMT, BICD1, BLTP3B, BMX, BRAT1, BRINP2, BTBD8, BTG2, C1QTNF1, C1QTNF12, C7, C8A, CALHM2, CAPN9, CASQ2, CAT, CAV2, CBFA2T2, CBS, CCBE1, CCDC15, CCDC169, CCDC181, CCDC191, CCDC40, CCDC83, CCNG2, CCR9, CD2, CD226, CD247, CD3E, CD40LG, CD74, CD80, CDCA7, CDK18, CDK3, CDO1, CENPF, CEP70, CEP83, CERS1, CFAP36, CFH, CGA, CHKA, CHL1, CHRD, CHRNB4, CHTF18, CLCN4, CLDN10, CLDN11, CLDN19, CLIC3, CMPK2, CMTR2, CMYA5, CNMD, CNRIP1, CNST, CNTN4, CNTNAP5, COL18A1, COL20A1, COL23A1, COL28A1, COL6A3, COL8A2, COL9A2, COLEC12, CPED1, CPZ, CRACD, CRTAM, CSF1R, CTLA4, CTNNA2, CYTIP, DBI, DDX60, DEF6, DGAT2, DGKI, DHCR7, DHTKD1, DHX32, DIPK1B, DLGAP2, DLX5, DNAAF19, DNAH11, DNAH8, DNAH9, DNAI2, DNAJB9, DNASE1L3, DNTTIP2, DOK5, DPEP1, DPP10, DPYS, DRP2, DSG2, DTL, DTWD1, DUSP5, DUSP8, DYNC1I1, E2F1, EDARADD, EEF1A2, EFHC2, EIF2AK2, ELF3, ELMOD3, EMILIN2, EML5, ENO2, ENO4, ENOX1, ENPP2, ENTPD2, EPHA7, EPSTI1, ERRFI1, ESPL1, ESRRB, ESYT3, ETNK2, ETNPPL, ETV4, EXOC3L4, FABP7, FADS2, FAM20C, FAM228B, FAM78A, FAM81B, FBLIM1, FCHSD1, FER1L6, FGA, FGB, FGF14, FGF23, FGFR1, FGFR3, FGG, FHL1, FLVCR1, FMNL1, FMO3, FRK, FSD1L, G0S2, GAB2, GABRA2, GABRA4, GABRA5, GABRA6, GAL3ST2, GALNTL6, GART, GASK1B, GATA5, GCAT, GCH1, GDAP1L1, GEM, GFI1, GFPT2, GGT7, GH1, GJA4, GJB1, GLDC, GLIPR1, GLUL, GNAT2, GNG11, GOLPH3L, GP5, GPATCH4, GPR137C, GPR143, GPR155, GPRC5B, GPT2, GPX1, GRAP, GRHL3, GRIA3, GRID2IP, GRM5, GSC, GUCA1B, HAL, HAUS2, HKDC1, HMGCL, HMGCS1, HPGDS, HPRT1, HSP90B1, HSPA5, HTR1F, HTR2A, HTR4, HUNK, HYOU1, ID2, IDI1, IFT46, IFT57, IGF2BP1, IGF2BP3, IGFBP2, IKZF3, IL18, IL20RA, IL2RB, INHBA, IQGAP3, IRF4, ITGAE, ITGB5, ITIH5, ITK, ITM2C, ITPR3, KCNAB2, KCND2, KCNG4, KCNIP4, KCNJ10, KCNJ11, KCNK3, KCNMB2, KCNU1, KCTD14, KHDRBS3, KIF18A, KIF18B, KIF21B, KIF6, KLF11, KLF15, KLF5, KLHL32, KLHL6, KLRG1, KMO, KRT19, LAMA1, LAMA2, LAMA3, LAMB2, LAMC3, LAMP3, LAPTM4B, LECT2, LGALS3, LGALSL, LHFPL6, LIN7A, LIPG, LMTK1, LRGUK, LRP11, LRP12, LRP2, LRRC26, LRRC38, LRRN1, LRWD1, MAD2L1, MAMDC2, MAMDC4, MAML3, MAP3K8, MASP1, MASP2, MATCAP2, MCAM, MCM5, MCTP1, MDFIC, ME3, MEAK7, MEGF11, MEI1, METTL18, METTL5, MFAP2, MIB2, MICU2, MITD1, MITF, MKNK2, MLKL, MMP13, MMP7, MMP9, MMRN1, MPO, MREG, MRPL34, MRPL57, MSMO1, MTHFD1, MTMR7, MXRA5, MXRA8, MYBL1, MYBPC1, MYC, MYH7B, MYO16, MYO1A, MYO1G, NCF2, NCKAP5, NCOA4, NEFM, NEU2, NFX1, NID2, NINJ1, NINL, NKAIN2, NKAIN4, NLGN3, NLRC3, NMRK2, NOXO1, NOXRED1, NPHS2, NQO1, NQO2, NRG3, NRXN1, NSDHL, NTN4, NTNG2, NTSR1, NUCB2, NWD1, OTOP2, OXSM, P2RX5, P3H4, PALS1, PAPSS2, PAQR9, PATZ1, PAX5, PBK, PCBP3, PCDHA3, PCDHAC1, PCDHAC2, PCSK6, PDIA4, PDZD9, PFKFB4, PGBD5, PGGHG, PGR, PHOSPHO2, PHYHIPL, PIBF1, PIEZO1, PIK3C2G, PITX2, PKD2L1, PKIG, PKP2, PLA2G1B, PLAT, PLEKHA1, PLIN3, PLP1, PLPP7, PLXDC1, PLXNA4, PMM1, PNPLA8, PODN, POLE, PON2, POPDC1, POPDC3, POSTN, PPAT, PPIL6, PPM1H, PPM1K, PPP1R9B, PRDM14, PRICKLE2, PRKAG2, PRKCE, PRKCQ, PRKN, PRL, PRMT8, PROSER2, PRPSAP2, PRR11, PRR5L, PSAT1, PSD3, PTPN14, PTPRR, PYCR3, PYROXD2, QPCT, RAB28, RAB32, RADIL, RARA, RASGEF1A, RASGRF2, RBP3, RBP7, REG4, RERGL, RFC4, RFLNA, RFX4, RGS11, RHCG, RHOB, RIMS4, RNF150, RNF213, RP2, RPAIN, RPGRIP1L, RPL22L1, RSAD2, RTEL1, RUFY2, RYR3, SAMD12, SAMD9, SAMD9L, SARDH, SCARB1, SCARF1, SCG2, SCN4A, SCNM1, SCRN1, SDK2, SEC14L2, SEC61A1, SEMA3E, SERPINA10, SERPINI1, SFRP1, SGMS1, SH2D1A, SH3BGR, SH3BP1, SH3KBP1, SHCBP1, SLC13A5, SLC17A8, SLC22A13, SLC22A2, SLC22A4, SLC23A3, SLC25A29, SLC25A47, SLC25A48, SLC26A4, SLC2A2, SLC34A1, SLC34A2, SLC35C1, SLC35F1, SLC35F4, SLC37A2, SLC38A1, SLC41A2, SLC5A11, SLC6A19, SLC9A2, SLIT1, SMAD7, SMIM12, SMYD3, SNTG2, SNX10, SOBP, SOCS3, SPAG1, SPAG16, SQLE, SRPX2, SSTR1, STAC, STAP1, STAT4, STAT5B, STEAP2, STK32B, STK32C, STMND1, STOML3, STOX1, SUN2, SVOP, TBC1D9, TBX15, TCF7, TDRD1, TDRP, TECTA, TEKT3, TENM1, TENM3, TFAP2C, TFCP2L1, TFDP2, THBS2, TIFA, TK1, TLL1, TLR3, TLR5, TMED3, TMEM130, TMEM163, TMEM171, TMEM237, TMEM243, TMEM260, TMEM35B, TMPRSS13, TNFRSF13B, TNFRSF6B, TP53I3, TPST2, TRANK1, TRHR, TRIB1, TRIM54, TRIM67, TRPS1, TRPV3, TRUB1, TSPAN12, TSPAN15, TSPAN32, TSPAN7, TSPAN9, TUB, TVP23A, TYR, UBA5, UBASH3A, UBE2QL1, UBL7, UBXN10, UFM1, UGT8, UNC5C, UNC5D, UPP1, UPRT, UROC1, USH1C, USP18, USP32, UTP6, VASH2, VAT1, VAT1L, VCPKMT, VPS13B, VPS37A, VWA3A, WDFY4, WDR27, WDR88, WIF1, WNT9A, ZAP70, ZHX3, ZSWIM6

Column: DataSheet_3.xlsx-Pair-F_vs_Thr-S-Supplemental_Table_3B
Caption: and the genes closest to these regions were designated as putative selected genes ( **Data sheet 3**)  The results of XP-EHH analysis (XLSX 483 kb)  Click here for additional data file
Genes (606): A2ML1, AADAT, ABCB6, ABCG1, ABHD11, ABHD6, ABLIM3, ACAD10, ACAP3, ACE2, ACTG2, ADAM20, ADAMTS10, ADAMTS18, ADAMTS19, ADAMTSL3, ADARB2, ADGRV1, ADPRHL1, ADRB1, AFAP1L2, AFP, AGMAT, AGPAT2, AGXT, AHDC1, AHI1, AIF1L, ALAS1, ALDH1L2, ALK, ALPI, ALPK2, AMER3, ANGPTL5, ANLN, AOX1, APOD, AQP4, ARFGEF3, ARHGAP19, ARL4C, ARPP21, ART5, ASAH2, ASB12, ASB5, ASIC1, ASPM, ASS1, ASXL2, AURKA, AVPR1A, B2M, B3GNT7, BAG2, BARX2, BBS2, BCL11A, BEAN1, BHMT, BLK, BOK, BTBD17, BUB1, BUB1B, CACNA2D3, CACNB2, CAMK1G, CARMIL2, CASP2, CBFA2T2, CCDC12, CCDC15, CCN6, CCNA1, CCNA2, CD226, CD3E, CD7, CD74, CD80, CDCA3, CDH17, CDKN1A, CDKN2C, CDT1, CEND1, CENPF, CENPN, CEP19, CEP83, CFAP36, CFAP58, CHD5, CHL1, CHRD, CHRNA2, CHST1, CILP, CKAP2, CLCN2, CLCN4, CLDN23, CLDN3, CLDN5, CLIC6, CLTRN, CMTR2, CNOT12, CNST, CNTLN, COL17A1, COL18A1, COL1A1, COL4A4, COL6A6, COL8A2, COL9A2, COLEC12, COPRS, CORO2A, CPED1, CPO, CPZ, CREB3L1, CRISP3, CRTAM, CSF3R, CSRNP3, CTLA4, CTNNA3, CTSD, CTSK, CYTIP, DACT1, DACT2, DBI, DCDC2, DCTD, DECR2, DHRS12, DHX29, DLGAP5, DNAAF1, DNAAF19, DNAH1, DNAH11, DNAH5, DNAJC12, DNER, DPYS, DRD3, DRP2, DSG2, DSP, DTL, DUOX2, DUSP5, DYNLT2, E2F1, EBF1, ECEL1, EDA, EDA2R, EFNA3, EFNB2, EFR3B, EHF, ELMOD3, EMILIN2, ENTREP3, EPAS1, EPCAM, EPHA5, EPHA7, EPPK1, ERCC6L, ERCC8, ESCO2, ESPL1, ESYT3, EZR, FA2H, FABP7, FAM228B, FAM43A, FANCC, FANCE, FANCG, FASLG, FAT2, FBLIM1, FBXO6, FEN1, FEZ1, FGF1, FGF12, FGF4, FGFR1, FLT3, FLVCR1, FMN2, FMNL1, FMO4, FNDC9, FOXRED2, FREM2, FRMD6, FTCD, GADD45A, GALNT3, GALNT4, GALNT9, GALNTL6, GASK1B, GDAP1L1, GDPD2, GHRHR, GHSR, GJA3, GJB7, GK, GLA, GP5, GPC3, GPR143, GPR162, GPR20, GRHL2, GRHL3, GRIP1, GRK4, GRM5, GUCA1B, GUCY1A2, HACD1, HBEGF, HCLS1, HDAC9, HEMK1, HEPHL1, HEXA, HGF, HHIPL1, HIGD2A, HMCN2, HMMR, HOMER3, HS3ST6, HSP90B1, HTR1F, HTR2A, HUNK, HYI, ID2, IFI30, IFT57, IGF2BP1, IGF2BP3, IL10RA, IL11RA, INKA2, INPP5F, IQGAP3, IRAG1, IRF4, ISLR, ITGA2B, ITGAE, ITGB5, ITGB8, ITM2C, ITPRIPL2, JPH3, KCNIP2, KCNIP4, KCNK3, KCNMB4, KCNQ1, KCNS1, KCTD16, KHDRBS3, KIF14, KIF15, KIF18A, KIF18B, KIF21B, KIT, KITLG, KLHDC7A, KLHL14, KNL1, KPNA2, KRTCAP3, LAMB2, LAMB4, LAMC2, LAMC3, LAMP5, LDLRAD1, LGALS3, LHX8, LIN7A, LMO1, LMO3, LOXL1, LPAR3, LRAT, LRRC26, LRRC52, LRRC75B, LSM1, LSM10, MAMDC4, MAP2, MAP3K7CL, MAST3, MATK, MATN2, MCM3, MCM5, MCM8, MED8, METTL24, MFAP2, MICAL2, MICU3, MIS12, MLPH, MMP2, MOGAT1, MORC4, MPEG1, MPND, MREG, MRPL57, MTCL3, MTFR2, MUC13, MXRA5, MYBL1, MYO1A, MYT1L, NAB2, NBEAL1, NDUFC2, NEB, NEGR1, NETO2, NEU2, NEXMIF, NINL, NKAIN2, NLGN3, NMRK2, NOXRED1, NPHP4, NQO1, NQO2, NT5M, NUCB2, NUDT21, NUP210L, NUSAP1, NWD1, NXPH4, OCIAD2, OGFOD1, OGFRL1, OIP5, OLFML2B, ORC1, OVOL2, P2RX2, P2RX5, PAQR9, PARP3, PAX5, PBK, PCBP4, PCDH20, PCLO, PCNX2, PCP4, PCSK1, PCSK6, PDZD9, PELI2, PGBD5, PGGHG, PHACTR3, PID1, PIK3IP1, PIK3R6, PINK1, PITX2, PIWIL2, PKD2L1, PKHD1, PKP1, PKP2, PLAG1, PLD1, PLD5, PLEKHA2, PLEKHD1, PLK1, PLP1, PLPP7, PLXNA4, PMM1, PNPLA6, POC1B, POLE, POLQ, PON2, POU2AF1, PPIL6, PPM1H, PPP1R9B, PRDM14, PRICKLE2, PRIMA1, PRKCE, PROB1, PRR11, PRSS12, PRUNE2, PTCHD1, PTGES, PTPRR, PTPRT, PTTG1, PTTG1IP, PUS7L, QPCT, R3HDML, RABIF, RACGAP1, RAD54L, RALYL, RARA, RASL12, RBM43, RBP7, RCAN2, RERGL, RFX4, RGS14, RHOC, RILP, RIMS3, RIPK2, RIPPLY1, RNF157, ROS1, RRM2, RRP12, RSPH9, RTEL1, RUNX1, RYR3, S100A1, S1PR4, SAMD9, SAMD9L, SARDH, SAXO1, SAXO4, SBF2, SCARA3, SCD5, SCN3B, SCUBE3, SDHAF3, SEMA3C, SEMA4A, SFRP2, SGSH, SH3BGR, SH3BP1, SHANK2, SHCBP1, SHTN1, SIDT1, SIM2, SLA2, SLC15A5, SLC20A1, SLC22A4, SLC23A1, SLC23A3, SLC25A4, SLC35F4, SLC37A2, SLC38A2, SLC41A2, SLC51A, SLC5A11, SLC5A9, SLC6A14, SLC7A11, SLC9A5, SLIT3, SMAD7, SMAD9, SMYD3, SNAP91, SOCS3, SOD3, SORBS2, SPC25, SPECC1, SPIC, SPOCK3, SPP1, SPTBN4, SRCIN1, SSUH2, STARD8, STIL, STING1, STPG1, SYT17, TAFA5, TAP2, TBC1D8, TBX15, TCN2, TDRD1, TDRP, TECTA, TENT5C, TERT, TFAP2C, TFDP2, TFPI, THEMIS2, THSD1, THSD7A, TIFA, TK1, TLCD2, TMCO6, TMED6, TMEM108, TMEM116, TMEM125, TMEM139, TMEM163, TMEM171, TMEM260, TMEM67, TMEM9, TMPRSS4, TMTC2, TNFRSF11B, TNFRSF6B, TNS4, TOP2A, TOX, TOX3, TP53I3, TP73, TPX2, TRANK1, TRH, TRHDE, TRIB1, TRIM3, TRIM35, TRIM50, TRMT2B, TRPM6, TRUB1, TRUB2, TTC14, TTC39A, TTC9, TUSC3, TXLNB, UAP1, UBE2QL1, UGP2, UNC5C, UPP1, USH1G, USP18, VASH2, VAT1, VAT1L, VEPH1, VKORC1L1, VSIG1, VSTM4, VWA3A, VWF, WDFY4, WDR86, WDR93, WHRN, WIF1, WNT6, WNT9A, ZBTB16

Column: DataSheet_3.xlsx-Thr-D_vs_Pair-F-Supplemental_Table_3C
Caption: and the genes closest to these regions were designated as putative selected genes ( **Data sheet 3**)  The results of XP-EHH analysis (XLSX 483 kb)  Click here for additional data file
Genes (539): AARSD1, AASS, ABCA12, ABCA4, ABCB11, ABCC2, ABCG4, ABCG5, ABCG8, ABHD11, ABHD8, ABTB2, ABTB3, ACE2, ACOD1, ACOT12, ACSBG1, ACSS1, ACTA1, ADAM20, ADAMTS19, ADAMTSL1, ADAMTSL2, ADAMTSL3, ADARB2, ADM, ADRA1B, AGBL3, AMDHD1, AMPH, ANGPTL5, ANK2, ANKFN1, ANKRD6, ANKRD66, ANXA2, APOBEC2, AQP4, ARFGEF3, ARFRP1, ARHGEF10, ARL4A, ARL6, ARL9, ASAH2, ASTE1, ATP13A5, ATP6V0A4, B3GNT7, B4GALT2, BAIAP2L2, BARX2, BCAS1, BCKDHB, BCL2L15, BCL6, BDNF, BMP3, BRINP2, BTBD8, BTG2, BTLA, C1QTNF1, C7, C8A, CABLES1, CACNA1D, CACNA1H, CACNA2D3, CACNB2, CAMKMT, CASQ2, CASTOR2, CAT, CBS, CCDC112, CCDC39, CCDC68, CCL28, CCNA1, CCNE2, CCR6, CD274, CD28, CDH4, CDHR2, CDK14, CDKN1A, CDO1, CDT1, CERS1, CERS6, CETN3, CFAP58, CFH, CGA, CHADL, CHGA, CHGB, CHKA, CHRM4, CHRNB4, CKAP2, CKAP2L, CKB, CLDN10, CLDN3, CLIC6, CLTRN, CMTM8, CNMD, CNTN4, COL20A1, COL6A6, COLQ, CREB3L1, CRIP2, CSF3R, CTNNA3, DAPK2, DCX, DGAT2, DHCR7, DHTKD1, DHX32, DIPK1B, DNAAF4, DNAH1, DNAH8, DNAH9, DNAI2, DNAJC12, DNER, DPEP1, DPH6, DPP10, DPYS, DRAM1, DRC1, DRC5, DRD3, DSP, DUOX2, DUSP8, DYNLT2B, ECEL1, EDA, EDA2R, EEF1A2, EFHC2, EIF4E3, EIF4EBP1, ELF3, ELMOD1, ELOVL7, ENO2, ENOX1, ENPP2, ENTPD2, ENTREP1, EPAS1, EPCAM, ERCC6L, ERRFI1, ESRRB, ETFBKMT, ETNK2, ETNPPL, ETV4, EXD1, EXOC4, EZR, F3, FABP4, FADS1, FADS2, FAM117A, FAM163B, FAM20C, FARP1, FBXW10, FEV, FGA, FGB, FGF14, FGF23, FGF4, FGFR3, FGFRL1, FGG, FMO3, FOS, FREM1, FSD1L, FTCD, G0S2, GABRA4, GALNT13, GART, GDPD2, GFPT2, GHRHR, GLDC, GNG11, GOLPH3L, GPA33, GPR65, GPX3, GRHL2, GRIA3, GRID2IP, GRK4, GSC, HAL, HBEGF, HERC1, HEXA, HIGD2A, HKDC1, HOPX, HORMAD1, HRH1, HS3ST6, HSP90B1, HTR1F, HTR4, IDH1, IFI30, IFT46, IGF2BP1, IGFBP2, IL10RA, IL11RA, IL18, IL20RA, IL22RA1, IL2RB, IMMP2L, INHBA, IRAG1, ITGB8, KALRN, KCNB1, KCNE3, KCNG4, KCNIP2, KCNJ10, KCNK3, KCNMB4, KCNU1, KIF17, KIF6, KIFAP3, KLF15, KLF3, KLRG1, KMO, KPNA2, KRT19, LAMA3, LAMB4, LAMC2, LAMP3, LAMP5, LAPTM4B, LCA5L, LCT, LECT2, LGALS3, LGR5, LIPF, LPAR3, LRRC73, LY86, MAN2A1, MAP3K7CL, MAP9, MAPK13, MASP2, MAST3, MBLAC2, MCCC1, MCM8, MDFIC, MED8, MEGF11, MEST, METTL18, METTL5, MFAP2, MGP, MIB2, MICAL2, MIS12, MLKL, MMEL1, MMP13, MMP7, MMP9, MND1, MOB2, MORN5, MPND, MPP7, MRPL34, MRPL57, MSANTD3, MTFR2, MTHFD1, MTHFD1L, MTMR7, MUC13, MYBPC1, MYC, MYO16, MYO1A, NCF2, NCF4, NCKAP5, NEFM, NEK11, NFKBIZ, NID2, NINJ1, NKAIN4, NMNAT2, NOX4, NOXO1, NOXRED1, NPAS2, NRG3, NRXN1, NTSR1, NUDT4, NXPE3, OAT, OGFOD1, OGFRL1, OLFML1, OLFML2B, OPRD1, ORMDL2, OSGIN2, OXSM, P2RX2, P2RX7, PALS1, PAPSS2, PARPBP, PBK, PCBP3, PCDH15, PCDHAC1, PDCD1LG2, PDE1A, PHACTR3, PHF21B, PHOSPHO2, PIANP, PIEZO1, PIK3C2G, PKIG, PLA2G1B, PLCXD3, PLD5, PNLDC1, PODN, POPDC1, POPDC3, POSTN, PPAT, PPM1K, PRKAG2, PRL, PRMT8, PROSER2, PRPSAP2, PRSS12, PRSS35, PRUNE2, PSAT1, PSD3, PTCHD1, PTPN14, PTPRN2, PTPRR, PTTG1, PYCR3, QSOX1, RAB32, RAB42, RASGEF1A, RASGRF2, RBM43, RBP7, RCAN2, RD3, REG4, RELL1, RETREG1, RHCG, RHOB, RIMS4, RIPPLY1, RNF2, RNF208, RORA, ROS1, RPAIN, RPGRIP1L, RPH3AL, RRBP1, RSAD2, RSPH9, RYBP, SAMD12, SAMD15, SBK1, SCN1A, SCN4A, SCRN1, SCUBE3, SEMA3E, SERPINB1, SFRP2, SGSH, SH3KBP1, SHC3, SHTN1, SIM2, SLC13A5, SLC14A2, SLC15A5, SLC16A10, SLC16A7, SLC22A2, SLC25A29, SLC25A4, SLC25A47, SLC25A48, SLC26A4, SLC2A12, SLC2A9, SLC34A1, SLC34A2, SLC35F1, SLC48A1, SLC4A11, SLC6A13, SLC6A14, SLC6A18, SLC6A19, SLC6A20, SLC9A2, SLIT3, SNTG2, SNX10, SOCS3, SOD3, SORBS2, SOX5, SOX8, SPAG1, SPHK1, SPI1, SPIC, SPP1, SRA1, SRCIN1, ST8SIA5, STAC, STAP1, STARD5, STING1, STK32B, STMND1, STOML3, STOX1, STPG1, SYT6, TAGLN2, TBC1D19, TBC1D9, TCF7, TCTN2, TDRD1, TDRD6, TENM3, TFRC, TGFBI, THBS2, THNSL1, TMCC2, TMCO6, TMED3, TMEM108, TMEM178A, TMEM237, TMEM67, TMPRSS4, TNFRSF6B, TNIP3, TNS4, TOP2A, TRHDE, TRHR, TRIM3, TRIM35, TRPM5, TRPM6, TRPM8, TSNAXIP1, TSPAN32, TSPAN5, TSPAN9, TSTD3P, TTC14, TTC34, TUB, TUBGCP5, TYR, UBXN10, UCK2, UNC5C, UPP2, USH1G, VANGL1, WASF3, WDR24, WDR27, WDR88, WHRN, WNT16, XDH, ZBTB16, ZDHHC1, ZNF142, ZNF704, ZSWIM6
